Paper: PMC11324957
Gene lists read by software from the paper's tables and supplementary files (Rummagene). Names were converted to human gene symbols, whatever the organism studied; row order is not kept.

Column: 41467_2024_51075_MOESM4_ESM.xlsx-Supp_data_8_coloc-Unnamed_2
Genes (13): APIP, CD44, CERS5, COX14, GAS7, IRGM, IRX4, MIMS1, PLCD1, PTGER4, RBM22, TTC33, VILL

Column: 41467_2024_51075_MOESM6_ESM.xlsx-Fig6-gene
Genes (46): ACBD4, ARHGAP27, ARL17A, ARL17B, BIN1, CREB3L4, CRHR1, CRTC2, DENND4B, ELL, FMNL1, FUT2, GLRA3, GOSR2, HAX1, IRGM, IRX4, ISYNA1, IZUMO1, KANSL1, LRRC25, LRRC37A, LRRC37A2, LTAP1, MAMSTR, MAPT, NSF, NTN5, NUP210L, PLA2G4C, PLEKHM1, PTGER4, RAB13, RASIP1, RBM22, S100A13, S100A14, S100A16, SACK1E, SLC39A1, SPPL2C, SSBP4, TPM3, TTC33, WNT3, ZNF300
